Paper: PMC9810632
Gene lists read by software from the paper's tables and supplementary files (Rummagene). Names were converted to human gene symbols, whatever the organism studied; row order is not kept.

Column: DataSheet1.docx-1-Symbol
Caption: Click here for additional data file
Genes (15): ATP7B, CDKN2A, DLAT, DLD, DLST, FDX1, GCSH, GLS, LIAS, LIPT1, LIPT2, NFE2L2, NLRP3, PDHA1, SLC31A1
